Gene lists read by software from the paper's tables and supplementary files (Rummagene). Names were converted to human gene symbols, whatever the organism studied; row order is not kept.

Genes (2060): A2M, AADAT, AAK1, AARS1, AARS2, AASS, ABAT, ABCA1, ABCB1, ABCB11, ABCC1, ABCC2, ABCC3, ABCC4, ABCC5, ABCC8, ABCC9, ABCD1, ABCG1, ABCG2, ABHD12, ABHD16A, ABL1, ABL2, ABO, ACAA1, ACACA, ACACB, ACAD8, ACADM, ACADS, ACADSB, ACAN, ACAT1, ACAT2, ACE, ACHE, ACOX1, ACP1, ACP3, ACSL1, ACSL3, ACSL4, ACSS1, ACSS2, ACTA1, ACTR2, ACTR3, ACVR1, ACVR1B, ACVR2A, ACVR2B, ACVRL1, ACY1, ACY3, ADA, ADAM10, ADAM12, ADAM17, ADAM28, ADAM33, ADAM9, ADAMTS4, ADAMTS5, ADCY1, ADCY2, ADCY5, ADH1A, ADH1B, ADH1C, ADH4, ADH5, ADH7, ADK, ADORA1, ADORA2A, ADORA2B, ADORA3, ADRA1A, ADRA1B, ADRA1D, ADRA2A, ADRA2B, ADRA2C, ADRB1, ADRB2, ADRB3, ADSS1, ADSS2, AFG3L2, AGL, AGTR1, AGTR2, AGXT, AGXT2, AHCY, AHR, AIFM1, AKR1A1, AKR1B1, AKR1B10, AKR1C1, AKR1C2, AKR1C3, AKR1C4, AKR1D1, AKT1, AKT2, AKT3, ALAD, ALAS1, ALAS2, ALB, ALDH18A1, ALDH1A1, ALDH1A2, ALDH1A3, ALDH1B1, ALDH1L1, ALDH2, ALDH3A1, ALDH3A2, ALDH3B1, ALDH3B2, ALDH4A1, ALDH5A1, ALDH6A1, ALDH7A1, ALDH9A1, ALK, ALKBH2, ALKBH3, ALOX12, ALOX15, ALOX5, ALOX5AP, AMD1, AMHR2, AMN, AMT, AMY1A, AMY2A, ANG, ANKK1, ANPEP, ANXA1, ANXA2, AOC1, AOC3, AOX1, APAF1, APEX1, APOH, APRT, AQP1, AR, ARAF, ARF1, ARF4, ARF6, ARG1, ARG2, ARL5A, ARPC1B, ARPC2, ARPC3, ARPC4, ARPC5, ARSD, ART1, ASGR2, ASIC1, ASIC2, ASL, ASMT, ASNS, ASPA, ASPH, ASRGL1, ASS1, ATIC, ATOX1, ATP1A1, ATP2A1, ATP2C1, ATP5F1A, ATP5F1B, ATP5F1C, ATP5F1D, ATP6V1A, ATP6V1B2, ATP6V1D, ATP8A1, AURKA, AURKB, AURKC, AVP, AVPR1A, AVPR1B, AVPR2, AXIN1, AXL, AZGP1, AZIN2, AZU1, B2M, B3GAT1, B3GAT3, B4GALT1, B4GALT2, B4GALT3, B4GALT4, BAAT, BACE1, BBOX1, BCAT1, BCAT2, BCHE, BCL2, BDH1, BEX3, BGLAP, BHMT, BHMT2, BLK, BLM, BLVRA, BLVRB, BMP1, BMP2K, BMP4, BMPR1A, BMPR1B, BMPR2, BMX, BRAF, BRD2, BRD3, BRD4, BRSK1, BRSK2, BST1, BTK, C1QA, C1QB, C1QC, C1R, C1S, C8G, CA1, CA10, CA11, CA12, CA13, CA14, CA2, CA3, CA4, CA5A, CA5B, CA6, CA7, CA8, CA9, CACNA1A, CACNA1B, CACNA1C, CACNA1D, CACNA1F, CACNA1G, CACNA1H, CACNA1I, CACNA1S, CACNA2D1, CACNA2D2, CACNA2D3, CACNB1, CACNB2, CACNB3, CACNB4, CACNG1, CAD, CALCR, CALM1, CALR, CALY, CAMK1, CAMK1D, CAMK1G, CAMK2A, CAMK2B, CAMK2D, CAMK2G, CAMK4, CAMKK1, CAMKK2, CAMLG, CANT1, CANX, CARS1, CARS2, CARTPT, CASK, CASP1, CASP2, CASP3, CAST, CAT, CATSPER1, CATSPER2, CATSPER3, CATSPER4, CAVIN4, CBR1, CBS, CCL2, CCL8, CCN3, CCNA2, CCNB1, CCND1, CCR1, CCR2, CCR4, CCR5, CCR8, CD1A, CD2, CD209, CD247, CD33, CD3D, CD3E, CD3G, CD4, CD46, CD52, CD86, CDC25B, CDC42BPA, CDC42BPB, CDC42BPG, CDC7, CDH5, CDK1, CDK11A, CDK11B, CDK13, CDK14, CDK15, CDK16, CDK17, CDK18, CDK19, CDK2, CDK3, CDK4, CDK5, CDK5R1, CDK6, CDK7, CDK8, CDK9, CDKL1, CDKL2, CDKL3, CDKL5, CDO1, CEACAM1, CES1, CES2, CFB, CFL1, CFTR, CGA, CHEK1, CHEK2, CHM, CHRFAM7A, CHRM1, CHRM2, CHRM3, CHRM4, CHRM5, CHRNA10, CHRNA2, CHRNA3, CHRNA4, CHRNA5, CHRNA6, CHRNA7, CHRNA9, CHRNB2, CHRNB3, CHRNB4, CHRNE, CHUK, CILK1, CISD1, CIT, CKB, CKM, CKMT1A, CKMT2, CLC, CLCNKA, CLEC3B, CLK1, CLK2, CLK3, CLK4, CLPB, CLPP, CLPS, CLPX, CMA1, CMPK1, CNR1, CNR2, COL1A1, COL1A2, COL2A1, COL3A1, COMP, COMT, COPG1, COQ8A, COQ8B, COX4I1, COX5A, COX6A2, COX6B1, COX6C, COX7A1, COX7B, COX7C, COX8A, COXFA4, COXFA4L2, CP, CPA1, CPB1, CPE, CPOX, CPT1A, CPT2, CRAT, CREB1, CRH, CROT, CRPPA, CRYBB1, CRYGD, CRYZ, CSAD, CSF1R, CSF2RA, CSF2RB, CSK, CSNK1A1, CSNK1A1L, CSNK1D, CSNK1E, CSNK1G1, CSNK1G2, CSNK1G3, CSNK2A1, CSNK2A2, CTBP1, CTH, CTLA4, CTNNB1, CTPS1, CTRB1, CTSA, CTSB, CTSD, CTSF, CTSG, CTSH, CTSK, CTSL, CTSS, CTSV, CUBN, CUL9, CXCL1, CXCL12, CXCL8, CXCL9, CXCR1, CXCR4, CYB5A, CYB5R3, CYC1, CYCS, CYGB, CYP11B1, CYP11B2, CYP17A1, CYP19A1, CYP1A1, CYP1A2, CYP1B1, CYP2A6, CYP2B6, CYP2C19, CYP2C8, CYP2C9, CYP2D6, CYP2E1, CYP2J2, CYP3A4, CYP51A1, CYSLTR1, CYSLTR2, CYTH2, DAGLA, DAGLB, DAO, DAPK1, DAPK2, DAPK3, DAPP1, DARS1, DARS2, DBH, DBNL, DCK, DCLK1, DCLK2, DCLK3, DCTD, DCXR, DDAH1, DDAH2, DDC, DDR1, DDR2, DDX6, DECR1, DEFA1, DGKA, DGKD, DGKG, DHCR7, DHFR, DHODH, DHPS, DHRS11, DHRS3, DHRS4, DHRS4L2, DLAT, DLD, DLK1, DMPK, DNMT1, DNPEP, DPP4, DPP6, DPP7, DPP8, DPP9, DPYD, DRD1, DRD2, DRD3, DRD4, DRD5, DSTN, DSTYK, DUSP23, DYRK1A, DYRK1B, DYRK2, DYRK3, DYRK4, EARS2, EBP, EBPL, ECE1, ECE2, ECI1, ECI2, EDA, EDNRA, EEF2, EFL1, EGF, EGFR, EGLN1, EGLN2, EGLN3, EHHADH, EIF2AK1, EIF2AK2, EIF2AK4, ELANE, ELN, ELOVL4, ENO1, ENPEP, ENPP1, EPHA1, EPHA2, EPHA3, EPHA4, EPHA5, EPHA6, EPHA7, EPHA8, EPHB1, EPHB2, EPHB3, EPHB4, EPHB6, EPHX2, EPRS1, EPX, ERBB2, ERBB3, ERBB4, ERN1, ERVW-1, ESD, ESR1, ESR2, ESRRA, ESRRB, ESRRG, ETFDH, F10, F11, F2, F3, F5, F7, F8, F9, FAAH, FABP1, FABP2, FABP3, FABP4, FABP5, FABP6, FADS1, FADS2, FAP, FARS2, FARSA, FARSB, FASN, FBP1, FCER1A, FCER2, FCGR1A, FCGR2A, FCGR2B, FCGR2C, FCGR3A, FCGR3B, FDPS, FECH, FER, FES, FFAR1, FFAR4, FGA, FGB, FGF1, FGF2, FGF4, FGFR1, FGFR2, FGFR3, FGFR4, FGG, FGR, FKBP1A, FLT1, FLT3, FLT4, FNTA, FNTB, FOLH1, FOS, FPGS, FPR1, FRK, FSHR, FTCD, FTH1, FTL, FXYD2, FYN, G6PD, GAA, GABBR1, GABRA1, GABRA2, GABRA3, GABRA4, GABRA5, GABRA6, GABRB1, GABRB2, GABRB3, GABRD, GABRE, GABRG1, GABRG2, GABRG3, GABRP, GABRQ, GABRR1, GABRR2, GABRR3, GAD1, GAD2, GADL1, GAK, GALE, GALK1, GALM, GALT, GAMT, GAPDH, GAPDHS, GARS1, GART, GATB, GATM, GBA1, GBA2, GCA, GCAT, GCDH, GCGR, GCH1, GCK, GCLC, GCLM, GCSH, GET3, GFER, GFUS, GGCX, GGPS1, GGT1, GJA1, GLA, GLDC, GLI1, GLI2, GLIPR2, GLO1, GLP1R, GLP2R, GLRA1, GLRA2, GLRA3, GLRB, GLRX, GLRX2, GLS, GLS2, GLUD1, GLUD2, GLUL, GLYAT, GLYATL1, GLYATL2, GM2A, GMDS, GMPR, GMPS, GNAS, GNAT1, GNB1, GNG2, GNGT1, GNMT, GNPDA1, GNPTAB, GNRHR, GOT1, GOT2, GP1BA, GP9, GPBAR1, GPD1, GPER1, GPHN, GPI, GPR17, GPR18, GPR183, GPR35, GPR55, GPRC5A, GPT, GPT2, GPX1, GPX2, GPX3, GPX4, GPX5, GPX6, GPX7, GPX8, GRIA1, GRIA2, GRIA3, GRIA4, GRID1, GRID2, GRIK1, GRIK2, GRIK3, GRIK4, GRIK5, GRIN1, GRIN2A, GRIN2B, GRIN2C, GRIN2D, GRIN3A, GRIN3B, GRK1, GRK2, GRK3, GRK4, GRK7, GRM1, GRM2, GRM3, GRM4, GRM5, GRM6, GRM7, GRM8, GSK3A, GSK3B, GSR, GSS, GSTA1, GSTA2, GSTA3, GSTA4, GSTA5, GSTK1, GSTM1, GSTM2, GSTM3, GSTM4, GSTM5, GSTO1, GSTO2, GSTP1, GSTT1, GSTZ1, GUCA1A, GUK1, GUSB, GZMB, H6PD, HADH, HADHA, HAGH, HAL, HAO1, HARS1, HASPIN, HBA1, HBB, HCAR2, HCAR3, HCK, HDAC1, HDAC10, HDAC11, HDAC2, HDAC3, HDAC4, HDAC5, HDAC6, HDAC7, HDAC8, HDAC9, HDC, HEMK1, HGF, HIBADH, HIBCH, HIF1A, HIF1AN, HINT1, HIPK1, HIPK2, HIPK3, HIPK4, HK1, HLA-A, HLA-B, HLA-DQA2, HLCS, HMGCR, HMOX1, HMOX2, HNF4A, HNF4G, HNMT, HPGD, HPGDS, HPN, HPRT1, HRAS, HRH1, HRH2, HRH3, HRH4, HS3ST3A1, HSD11B1, HSD11B2, HSD17B1, HSD17B10, HSD17B11, HSD17B2, HSD17B3, HSD17B4, HSD17B6, HSD17B7, HSD17B8, HSD3B1, HSD3B2, HSP90AA1, HSP90AB1, HSP90B1, HSPA1A, HSPA5, HSPA8, HSPB1, HSPG2, HTR1A, HTR1B, HTR1D, HTR1E, HTR1F, HTR2A, HTR2B, HTR2C, HTR3A, HTR3B, HTR4, HTR5A, HTR6, HTR7, HUNK, IARS1, IARS2, ICAM1, IDE, IDH1, IDH3A, IDH3B, IDH3G, IDO1, IFNB1, IFNG, IGF1R, IGF2R, IGFBP3, IGFBP7, IKBKB, IKBKE, IL12B, IL1B, IL2RA, IL2RB, IL2RG, IL3, IL3RA, IL5, IL6, IL6R, IMMT, IMPA1, IMPA2, IMPDH1, IMPDH2, INCENP, INHA, INMT, INPP1, INS, INSR, INSRR, IRAK1, IRAK3, IRAK4, IRS1, ISG20, ISYNA1, ITGA2B, ITGA4, ITGAL, ITGAV, ITGB1, ITGB2, ITGB3, ITK, ITPKA, IVD, IYD, JAK1, JAK2, JAK3, JUN, KARS1, KAT2B, KCNA1, KCNA3, KCNA5, KCNC4, KCND2, KCND3, KCNE1, KCNH2, KCNH6, KCNH7, KCNJ1, KCNJ11, KCNJ12, KCNJ3, KCNJ5, KCNJ6, KCNJ8, KCNK1, KCNK2, KCNK3, KCNK6, KCNK9, KCNMA1, KCNMB1, KCNMB2, KCNMB3, KCNMB4, KCNN1, KCNN2, KCNN3, KCNN4, KCNQ1, KCNQ2, KCNQ3, KCNQ4, KCNQ5, KCNT1, KDM1A, KDM4E, KDM5D, KDR, KIF11, KIF1A, KIF5B, KIT, KLK1, KLK6, KLKB1, KRAS, KRT8, KYAT1, KYAT3, KYNU, L3HYPDH, L3MBTL1, LARS1, LARS2, LATS1, LATS2, LCK, LCMT1, LCMT2, LCN2, LCT, LCTL, LDHA, LDHAL6A, LDHAL6B, LDHB, LDHC, LDLR, LGALS2, LGALS7, LGSN, LIMK1, LIMK2, LIPF, LIPJ, LMAN1, LPA, LRAT, LRP1, LRP2, LRRK2, LSS, LTA, LTA4H, LTB4R, LTC4S, LTF, LTK, LY96, LYN, LYPLA1, LYPLA2, MAK, MAN1B1, MAN2B1, MAN2C1, MAOA, MAOB, MAP1A, MAP2, MAP2K1, MAP2K2, MAP2K3, MAP2K4, MAP2K5, MAP2K6, MAP2K7, MAP3K1, MAP3K10, MAP3K11, MAP3K12, MAP3K13, MAP3K15, MAP3K19, MAP3K2, MAP3K20, MAP3K3, MAP3K4, MAP3K7, MAP3K8, MAP3K9, MAP4K1, MAP4K2, MAP4K3, MAP4K4, MAP4K5, MAPK1, MAPK10, MAPK11, MAPK12, MAPK13, MAPK14, MAPK15, MAPK3, MAPK4, MAPK6, MAPK7, MAPK8, MAPK8IP1, MAPK9, MAPKAPK2, MAPKAPK3, MAPKAPK5, MAPT, MARK1, MARK2, MARK3, MARK4, MAST1, MAT1A, MAT2A, MATK, MCCC1, MCCC2, MCFD2, MDH1, MDH2, ME1, ME2, ME3, MELK, MERTK, MET, METAP2, MGAM, MGLL, MGMT, MGST1, MGST2, MGST3, MIF, MINK1, MKNK1, MKNK2, MMAA, MMAB, MMACHC, MME, MMP1, MMP10, MMP11, MMP12, MMP13, MMP14, MMP15, MMP16, MMP17, MMP19, MMP2, MMP20, MMP21, MMP23B, MMP24, MMP25, MMP26, MMP27, MMP28, MMP3, MMP7, MMP8, MMP9, MMUT, MOCOS, MPO, MR1, MRS2, MS4A1, MSMO1, MSRA, MST1R, MT-CO2, MT3, MTAP, MTFMT, MTHFD1, MTHFD2, MTHFR, MTNR1A, MTNR1B, MTOR, MTR, MTRR, MTTP, MUC2, MUSK, MYH14, MYLK, MYLK2, MYLK3, MYLK4, MYO3A, MYO3B, MYT1, NADSYN1, NAE1, NAGK, NAGLU, NAGPA, NAGS, NARS1, NARS2, NCOA1, NCOA2, NCOR1, NCOR2, NDE1, NDST1, NDUFA1, NDUFA10, NDUFA11, NDUFA12, NDUFA13, NDUFA2, NDUFA3, NDUFA5, NDUFA6, NDUFA7, NDUFA8, NDUFA9, NDUFAB1, NDUFB1, NDUFB10, NDUFB2, NDUFB3, NDUFB4, NDUFB5, NDUFB6, NDUFB7, NDUFB8, NDUFB9, NDUFC1, NDUFC2, NDUFS1, NDUFS2, NDUFS3, NDUFS4, NDUFS5, NDUFS6, NDUFS7, NDUFS8, NDUFV1, NDUFV2, NDUFV3, NEIL1, NEK1, NEK11, NEK2, NEK3, NEK4, NEK5, NEK6, NEK7, NEK9, NEU1, NEU2, NEU3, NFE2L1, NFKB1, NFKB2, NFS1, NGB, NGF, NID1, NIM1K, NISCH, NLK, NME1, NME2, NMNAT1, NMNAT3, NNMT, NNT, NOC2L, NOS1, NOS2, NOS3, NOX4, NPBWR1, NPC1L1, NPM1, NPPB, NPR3, NPSR1, NPTXR, NPY1R, NQO1, NQO2, NR0B1, NR0B2, NR1H2, NR1H3, NR1H4, NR1I2, NR1I3, NR3C1, NR3C2, NRP1, NSDHL, NT5C2, NT5E, NTRK1, NTRK2, NTRK3, NUAK1, NUAK2, NUDT9, OAT, OAZ1, OAZ2, OAZ3, ODC1, OGDH, OGFOD1, OGFOD2, OPLAH, OPRD1, OPRK1, OPRL1, OPRM1, OTC, OXCT1, OXCT2, OXER1, OXSR1, P2RX1, P2RX3, P2RX4, P2RY1, P2RY11, P2RY12, P2RY2, P2RY4, P3H1, P3H2, P3H3, P4HA1, P4HA2, P4HTM, PADI1, PADI2, PADI3, PADI4, PADI6, PAEP, PAH, PAICS, PAK1, PAK2, PAK3, PAK4, PAK5, PAK6, PAM, PAPSS1, PARK7, PARP1, PARP15, PARP3, PARS2, PBRM1, PC, PCCA, PCCB, PCDH8, PCMT1, PCSK1, PCSK2, PCSK7, PCYT1A, PCYT1B, PDC, PDE10A, PDE11A, PDE1A, PDE1B, PDE2A, PDE3A, PDE3B, PDE4A, PDE4B, PDE4C, PDE4D, PDE5A, PDE6C, PDE6G, PDE6H, PDE7A, PDE7B, PDE8A, PDE8B, PDE9A, PDF, PDGFRA, PDGFRB, PDHA1, PDHA2, PDHB, PDK1, PDK2, PDK3, PDP1, PDPK1, PDSS1, PDXDC1, PDXK, PDXP, PECR, PF4, PFAS, PFKFB1, PFKFB4, PFKM, PFN2, PGA3, PGD, PGGT1B, PGR, PHGDH, PHKG1, PHKG2, PHOSPHO1, PHYH, PHYKPL, PI4KB, PIGA, PIK3C2B, PIK3C2G, PIK3CA, PIK3CB, PIK3CD, PIK3CG, PIK3R1, PIK3R2, PIK3R3, PIM1, PIM2, PIM3, PIN1, PIP4K2B, PIP4K2C, PIP5K1A, PIP5K1C, PIPOX, PISD, PKIA, PKLR, PKM, PKMYT1, PKN1, PKN2, PLA2G15, PLA2G1B, PLA2G2A, PLA2G2E, PLA2G4A, PLA2G6, PLA2G7, PLAT, PLAU, PLAUR, PLCL1, PLD1, PLD2, PLEKHA1, PLEKHA4, PLG, PLK1, PLK2, PLK3, PLK4, PLOD1, PLOD2, PLOD3, PLPBP, PMAIP1, PMP2, PMS2, PNLIP, PNMT, PNP, PNPO, POLA1, POLE, POLE2, POLE3, POLE4, POMC, PON1, POR, PPARA, PPARD, PPARG, PPAT, PPCDC, PPIA, PPIB, PPIC, PPIF, PPIG, PPIH, PPP1CA, PPP2CA, PPP2CB, PPP2R1A, PPP2R2A, PPP2R5C, PPP3CA, PPP3R1, PPP3R2, PPP4C, PRCP, PRDX2, PRDX5, PRDX6, PREP, PRG2, PRKAA1, PRKAA2, PRKAB1, PRKAB2, PRKACA, PRKACB, PRKCA, PRKCB, PRKCD, PRKCE, PRKCG, PRKCH, PRKCI, PRKCQ, PRKCZ, PRKD1, PRKD3, PRKDC, PRKG1, PRKG2, PRKX, PRLR, PRNP, PROC, PROCR, PRODH, PROS1, PROZ, PRP4K, PRPF4, PRSS1, PRSS3, PRUNE1, PSAT1, PSMA1, PSMA2, PSMA3, PSMA4, PSMA5, PSMA6, PSMA7, PSMB1, PSMB2, PSMB3, PSMB4, PSMB5, PSMB6, PSMB7, PSMB8, PSMD1, PSMD14, PSMD2, PTAFR, PTDSS1, PTDSS2, PTGDR, PTGDR2, PTGER1, PTGER2, PTGER3, PTGER4, PTGES, PTGFR, PTGIR, PTGIS, PTGR1, PTGR2, PTGS1, PTGS2, PTK2, PTK2B, PTK6, PTP4A3, PTPN1, PTPN4, PTPN6, PTPRE, PTPRS, PVR, PYCR1, PYCR2, PYGB, PYGL, PYGM, QDPR, QPCT, QPRT, RAB6A, RAB9A, RABGGTA, RABGGTB, RAC1, RAD51, RAF1, RAMP1, RAMP2, RAMP3, RAP2A, RARA, RARB, RARG, RARRES1, RB1, RBKS, RBM14, RBP1, RBP3, RBP4, RCVRN, RDH11, RDH12, RDH13, RDH14, RDH5, RDH8, REG1A, RELA, REN, RENBP, RET, RETSAT, RFK, RFXANK, RHO, RHOA, RIDA, RIOK1, RIOK2, RIOK3, RIPK1, RIPK2, RIPK4, RLBP1, RNASE1, RNASE2, RNASE3, RNASE4, ROCK1, ROCK2, RORA, RORB, RORC, ROS1, RPIA, RPL10L, RPL11, RPL13A, RPL15, RPL19, RPL23, RPL23A, RPL26L1, RPL3, RPL37, RPL5, RPL8, RPLP2, RPS6KA1, RPS6KA2, RPS6KA3, RPS6KA4, RPS6KA5, RPS6KA6, RPS6KB1, RRM1, RRM2, RRM2B, RSL24D1, RTCA, RTN4R, RXRA, RXRB, RXRG, RYR1, S100A1, S100A11, S100A12, S100A13, S100A2, S100A4, S100B, S100G, S100P, S1PR1, S1PR3, S1PR4, S1PR5, SARS1, SAT1, SBK1, SBK3, SCARB1, SCN10A, SCN11A, SCN1A, SCN1B, SCN2A, SCN2B, SCN3A, SCN3B, SCN4A, SCN4B, SCN5A, SCN9A, SCNN1A, SCNN1B, SCNN1D, SCNN1G, SDC2, SDHA, SDHB, SDHC, SDHD, SDS, SDSL, SEC14L2, SEC14L3, SEC14L4, SELE, SELP, SEPSECS, SERPINA1, SERPINA5, SERPINB2, SERPINB5, SERPINB6, SERPINC1, SERPIND1, SERPINE1, SETD7, SF3B3, SFRP1, SFTPD, SGK1, SGK3, SGPL1, SHBG, SHC1, SHMT1, SHMT2, SI, SIGLEC7, SIGMAR1, SIK1, SIK2, SIK3, SIRT2, SIRT5, SKP1, SLC10A1, SLC10A2, SLC19A1, SLC1A1, SLC22A1, SLC22A11, SLC22A2, SLC22A3, SLC22A6, SLC22A8, SLC29A1, SLC2A1, SLC47A1, SLC47A2, SLC5A1, SLC5A11, SLC5A2, SLC5A4, SLC6A1, SLC6A11, SLC6A15, SLC6A2, SLC6A3, SLC6A4, SLC7A11, SLCO1B1, SLCO1B3, SLCO2A1, SLCO2B1, SLK, SMOX, SMPD1, SMPD3, SMPD4, SMS, SNRK, SNRPA, SNU13, SOAT1, SOD1, SORD, SPR, SPTLC1, SPTLC2, SPTLC3, SRC, SRD5A1, SRD5A2, SREBF2, SRMS, SRPK1, SRPK2, SRPK3, SRR, SSTR1, SSTR2, SSTR5, ST14, STAT5B, STK10, STK11, STK16, STK17A, STK17B, STK24, STK25, STK26, STK3, STK32A, STK32B, STK33, STK35, STK36, STK38, STK38L, STK39, STK4, STMN4, STS, SUCLA2, SUCLG1, SUCLG2, SUCNR1, SULT1A1, SULT1B1, SULT1E1, SULT2A1, SULT2B1, SUOX, SYK, SYTL4, TAAR1, TAAR6, TACR1, TACR3, TAOK1, TAOK2, TAOK3, TAP1, TARS1, TARS2, TAT, TBK1, TBX22, TBXA2R, TBXAS1, TCN1, TEC, TEK, TESK1, TFPI, TGFBR1, TGFBR2, TGM2, TGM3, TH, THBD, THNSL1, THRA, THRB, TIE1, TKTL1, TLK1, TLK2, TLR2, TLR4, TLR9, TMLHE, TNF, TNFRSF1B, TNFSF11, TNFSF13B, TNIK, TNK1, TNK2, TNKS, TNKS2, TNNC1, TNNC2, TNNI3, TNNI3K, TOP1, TOP1MT, TOP2A, TOP2B, TPCN2, TPH1, TPI1, TPO, TPR, TPSG1, TRAPPC1, TRAPPC2, TRAPPC3, TRAPPC4, TRAPPC5, TRAPPC6A, TRAPPC6B, TRDMT1, TREM1, TRIM13, TRPA1, TRPM2, TRPM4, TRPM8, TRPV1, TRPV3, TSPO, TSSK1B, TTK, TTR, TUBA1A, TUBA1B, TUBA1C, TUBA3C, TUBA4A, TUBA8, TUBB, TUBB1, TUBB2B, TUBB3, TUBB4A, TUBB4B, TUBD1, TUBE1, TUBG1, TXK, TXNDC12, TXNRD1, TYK2, TYMS, TYR, TYRO3, UAP1, UCK2, UGDH, ULK1, ULK2, ULK3, UPRT, UQCR10, UQCR11, UQCRB, UQCRC1, UQCRC2, UQCRFS1, UQCRH, UQCRQ, UTP25, VARS1, VCAM1, VDAC1, VDAC2, VDAC3, VEGFA, VKORC1, VKORC1L1, VRK2, VTN, VWF, WEE1, WEE2, XDH, XRCC4, XYLB, YARS1, YARS2, YES1, YME1L1, ZAP70
Column: 12859_2025_6237_MOESM2_ESM.xls-GO_identifier-GENE_NAME

Paper: PMC12317455 (part 1 of 2)
